Source: Rummagene, which extracts columns of genes from supplementary tables. Genes are given as human symbols even where the study used another organism, and not in the table's order.

Genes (103): NPTXR, CCL4, FOLR1, SAA1, CXCL10, NPTX1, AGRN, BDNF, IFNG, CHIT1, PDLIM5, IL33, ICAM1, VCAM1, TEK, PGF, IGF1, IL16, TAFA5, IL6R, IL9, CNTN2, CCL26, TREM2, PRDX6, CRH, GFAP, YWHAG, SNAP25, PGK1, CRP, YWHAZ, KDR, PDGFRB, GDNF, CCL13, IL13, CX3CL1, CHI3L1, MAPT, ANXA5, CD63, CCL3, POSTN, CCL2, MME, CD40LG, VEGFA, NPY, IL1B, IL7, NRGN, CXCL1, REST, FABP3, MDH1, FGF2, FLT1, SNCA, CST3, TARDBP, NGF, CXCL8, CCL17, VEGFD, TREM1, CALB2, CCL11, UCHL1, IL6, IL10, TIMP3, IL15, NEFH, VSNL1, IL5, NPTX2, SFRP1, MSLN, ENO2, SOD1, IL2, IL4, KLK6, BACE1, IL17A, FCN2, IL18, TNF, CCL22, NCAM1, CSF2, S100A12, PTN, BASP1, NEFL, ACHE, SQSTM1, SLIT2, GOT1, SFTPD, IGFBP7, PARK7
Column: media-2.xlsx-Table_S2-Unnamed_1

Paper: PMC11213109
